Gene lists read by software from the paper's tables and supplementary files (Rummagene). Names were converted to human gene symbols, whatever the organism studied; row order is not kept.

Genes (14): ACKR2, ARHGEF15, ATP5PF, C4A, C5, C6, C7, DIO3, F3, F5, F7, F8, MAB21L3, UBA7
Column: 11032_2011_Article_9628.pdf-6-C2

Genes (16): ACKR2, ARHGEF15, ATP5PF, C4A, C5, C6, C7, DIO2, DIO3, F2, F3, F5, F7, F8, MAB21L3, UBA7
Column: 11032_2011_Article_9628.pdf-6-C2_1

Paper: PMC3362705
